Paper: PMC8931176
Source: Rummagene, which extracts columns of genes from supplementary tables. Genes are given as human symbols even where the study used another organism, and not in the table's order.

Column: 4983471.f2.txt--id
Caption: Supplementary Table 2: differentially expressed genes  Click here for additional data file
Genes (248): GUCA2B, TNIP3, MZB1, DEFA6, NMU, VLDLR, BACE2, DERL3, ADH1C, CXCL8, COL4A1, MEP1A, CXCL1, GUCY1B1, LCN2, CDHR1, CES2, SST, SCUBE2, CLEC4E, ABCA8, VWF, REG1B, SPINK4, PTGDS, ALDOB, REG1A, CDKN2B, LAX1, CCL20, SAA2, ANK3, KYNU, BMP3, THY1, PDZK1IP1, SERPINA3, GHR, PNLIPRP2, IL1B, RGS5, MYZAP, RUNDC3B, CRYBG2, SOCS3, NPY, SRGN, NPTX2, CASP1, ME1, L1TD1, PPARGC1A, COL1A1, DEFA5, CPM, ITPKA, IGFBP7, AGT, TNC, COL5A2, FKBP11, AQP9, ADAMTS5, RNF183, PDE6A, FSTL1, LAMA1, LPCAT1, DUOX2, BCL2A1, ADIRF, NAP1L2, MMP9, CKB, TMIGD1, PLAU, CPXM1, PTGDR, PDZK1, DAPP1, C2, NOS2, NNMT, SLC16A9, DHRS11, SLC22A5, SCNN1B, FOXQ1, TIMP1, MUC17, SLC13A2, CFI, CHP2, MMP7, CCL2, DPP4, ENTPD5, CD160, MGP, MT1G, S100A9, CXCL6, TPST2, ABCG2, MMRN1, REG4, NXPE4, PCK1, C4BPA, ITLN2, FPR1, NEUROD1, COL4A2, SLC26A2, EGR1, EDN3, SLC35G1, CHI3L1, GREM1, BASP1, TINAG, REG3A, CWH43, SRD5A3, GZMK, ANKRD20A1, ACSF2, CAPN13, SLC17A4, ANXA1, PYY, SPAG4, DUOXA2, C2CD4B, C3, IDO1, THRB, HMGCS2, SPARC, CFB, UGT1A1, SCG2, GPX8, NBPF1, VNN1, LUM, PDPN, TMEM158, GBP5, SLC6A14, PRSS2, CEMIP, COL12A1, GUCA2A, S100A8, CTSK, SPMIP6, AQP8, B3GNT7, TDO2, TRPM6, DEFB4A, SELENBP1, IGDCC4, MMP1, LILRB2, GPR183, MT1H, CCL4, IL1R2, SIK1, SLC4A4, PTGS2, PHLPP2, CD38, CD79A, ABCB1, CLDN8, ALDH1A2, MMP3, COL6A3, EGFL6, FCGR3B, COL1A2, MMP10, HSD17B2, CTHRC1, APIP, COL18A1, C1R, NFKBIZ, CPA6, DMBT1, APOBEC1, SERPINB5, UGT2A3, MYOT, SPON2, DEFB1, EGR2, TCN1, PHLDA1, SAA2-SAA4, PIM2, CCL11, ANPEP, OTOP2, KLRC1, PTN, BEST2, FAM151A, CCN1, C2CD4A, MNDA, PI3, CCL24, PADI2, CASP5, CLC, LTBP2, KANK4, RHOU, MMP12, TMEM72, CXCL2, LOXL2, XBP1, IGFBP5, LY96, NID1, CA1, CXCL5, SAA1, PRRX1, MUC12, MS4A12, CLEC4A, SLC16A1, CSTA, BEST4, CXCL3, TGFBI, TMCC3, LYZ, CD55, OLFM4, CA7, ELOVL5
